Paper: PMC12232864
Gene lists read by software from the paper's tables and supplementary files (Rummagene). Names were converted to human gene symbols, whatever the organism studied; row order is not kept.

Column: 12943_2025_Article_2386.nxml-Table_2-Receptor
Genes (5): CCR5 CCR7 CX3CR1 CXCR3 CXCR6
